Paper: PMC6850092
Source: Rummagene, which extracts columns of genes from supplementary tables. Genes are given as human symbols even where the study used another organism, and not in the table's order.

Column: IWJ-16-827-s001.docx-1-Gene_Abbreviation
Caption: Table S1. Details of immunohistochemical methods for staining of dACM grafts. Table S2. Taqman probes used for quantitative PCR  Click here for additional data file
Genes (22): COL3A1, CCL5, FN1, FGF7, KRT10, FGF2, TGFB3, CSF2, IGF1, KRT6A, KRT16, PDGFB, IL6, KRT14, HGF, TGFB1, KRT1, CCL2, VEGFA, COL1A1, HBEGF, KRT5
